Source: Rummagene, which extracts columns of genes from supplementary tables. Genes are given as human symbols even where the study used another organism, and not in the table's order.

Genes (259): IL1RAP, CCL3L3, IL9R, IL7R, TGFBR2, BMP1, TGFBR1, CCL4L1, IL18R1, TNFSF10, CCL3L1, CCL25, IL1R1, ILKAP, CXCL10, CCR9, IFNA8, CXCL6, CCL13, IFNG, CCR10, CXCL3, TNFRSF9, CXCL14, CCL14, IFNA13, CXCL2, CSF2RB, TNFRSF13C, IFNW1, IL6R, CCL22, TNFRSF10B, TNFSF8, CXCL8, CCL20, CX3CL1, BMP15, TNFSF15, CCL8, IL1RAPL1, IL33, IL19, TNFRSF17, IL10RA, TNFSF12, IL4I1, BMPR1B, TNFSF13, CCR1, CCL28, TNFAIP3, IFNL1, CSF1, CCR2, IFNA5, CXCL11, TNFRSF10D, IL17B, CXCR1, CCR5, CXCL12, IL20RB, TNFRSF11B, BMP2K, CCL21, IFNAR1, IL26, CXCL1, IFNA14, IL37, IL7, CXCR3, CXCL9, IL3, IL2RA, TNFRSF6B, TGFB1I1, IL9, NOCT, TNFRSF25, TNFRSF10A, IL23R, CCL26, IL17RC, IL17C, BMP6, CSF3R, TNFRSF8, TGFA, IL5RA, IFNAR2, CCL19, IL36R, TNFSF12-TNFSF13, TNFRSF19, IFNL3, CXCL17, IFNE, CXCR6, CCL4, IFNA2, IL6, CXCL5, IL17RE, IFNB1, TNFAIP6, BMP10, IL1RAPL2, IL27RA, IL31, TNFSF18, ILK, IL12B, IL25, IL21, TNFAIP2, ILDR1, IL1RN, CXCR4, IL32, CXCR5, EPOR, CCL17, IL36A, IL12RB2, TNF, BMP3, CCR8, IL12RB1, TNFRSF1B, TNFRSF12A, IL33R, CCL23, IL10, CCR7, CXCL13, IL22RA1, TNFRSF10C, TNFRSF18, TGFBRAP1, CXCL16, TPO, IL18, IL4R, TNFRSF13B, IL13RA1, IL15RA, IL16, CCL16, IFNA10, IL1B, IL1A, IFNA1, IL2RB, TIPE1, CSF1R, IFNGR1, IFNA17, IL10RB, IL12A, CCL18, ILF3, IL22RA2, CSF3, TNFRSF21, IL36B, XCL2, IL18RAP, TNFSF11, IL15, CCL27, IL36G, IL20, BMP8B, TGFB3, IL2RG, IL27, BMPR2, TGFB1, IFNLR1, CCL24, TNFAIP1, ILDR2, EPO, TNFRSF14, IL4, IL17REL, BMP5, CCRL2, BMPER, IL6ST, IFNA7, IL17D, IFNGR2, TNFRSF4, TNFSF13B, IL17RA, TIPE3, IL2, TNFAIP8, TNFSF9, CCL11, IL17RB, TNFRSF1A, IL24, BMP4, IL13RA2, IFNL2, CCR6, CCL5, BMP7, IL3RA, IFNA21, CCL3, TGFBR3, ILF2, CCR4, CCL15, HACL2, BMP2, IL38, IFNA4, TNFSF4, TGFBI, IL17RD, CCL1, CXCR2, IFNA6, CX3CR1, XCL1, IL21R, TIPE2, IL22, IL11RA, CCL2, CSF2, IL13, CSF2RA, IL34, CCL7, TGFB2, TNFRSF11A, IL23A, IL20RA, IL18BP, IL17F, IFNA16, IL1R2, IL31RA, BMP8A, CCR3, BMPR1A, IL11, TNFSF14, IFNK, IL17A, IL36RN, IL5
Column: 12885_2023_11015_MOESM2_ESM.xlsx-Table_S8-Unnamed_1
Caption: and then performed GSEA for KEGG pathways. The clustering heatmap showed 20 immune-related pathways, **1**  Additional file 2: Supplementary Table 1. The NES values of KEGG pathways that significantly upregulated or downregulated in highly versus lowly TASL groups in more than five cancer types (|NES| ≥ 1.0, P<0.05, FDR<0.25). Supplementary Table 2. Correlation of TASL expression with immune infiltration signatures in 20 cancer types. Supplementary Table 3. ROC curves analysis of TASL, PDL1, PD1, CTLA4 expression, TMB, MSI, and glycolytic activity with immune score and TIL in 20 cancer types. Supplementary Table 4. Correlations of TASL expression with Immune checkpoints, TMB and MSI in 20 cancer types.Supplementary Table 5. Abbreviations, full names and sample sizes for 33 cancer types from the TCGA and GTEx databases. Supplementary Table 6. The original data (E_ normalized values) of TASL expression from GEO datasets used in Figure 6D. Supplementary Table 7. List of datasets from GEO, CGGA, and the article of Miao D, et al. involved in this study. Supplementary Table 8. List of gene sets

Genes (19): HLA-DPB1, HLA-DQB1, HLA-DQA1, HLA-F, HLA-C, HLA-DQA2, HLA-A, HLA-DMB, HLA-DRB1, HLA-DOA, HLA-E, HLA-DMA, HLA-DPA1, HLA-DQB2, HLA-DOB, HLA-G, HLA-DRA, HLA-B, HLA-DRB5
Column: 12885_2023_11015_MOESM2_ESM.xlsx-Table_S8-Unnamed_2

Genes (119): NCF4, DOK2, STAT4, IL10RA, PRKCB, PAG1, PARVG, HCST, PLEK, PTPRC, CD3G, MS4A6A, LY9, DOCK2, TRAT1, CCR2, CD28, TNFRSF4, LAT, MPEG1, PTPRCAP, TLR1, CSF2RB, CD3D, GIMAP7, LCK, CD79A, GIMAP4, RIPOR2, MS4A1, ARHGAP25, LAX1, CST7, CD3E, CFHR1, CD52, ITM2C, INPP5D, PRKCQ, IL7R, IL2RG, CD2, HCLS1, SIRPG, IFFO1, TBX21, TBC1D10C, IL2RB, ACAP1, TCL1A, THEMIS2, LCP2, PIK3CD, CD247, GIMAP6, GZMK, KLHL6, TIGIT, CD86, CD38, KLRD1, CD40, XCL2, SLAMF1, KLRK1, NCKAP1L, ITK, FCRL5, PAX5, CFH, GPR18, XCL1, CYBB, TARP, GPSM3, CORO1A, LPXN, F5, ICOS, SPNS1, FYB1, IL16, GPR171, IKZF1, DOCK11, ARHGAP9, GLYR1, MFNG, PVRIG, NLRC3, IRF4, CLEC2D, PLAC8, SELL, CD27, MAL, CD6, FCRL3, P2RY8, ARHGAP15, MZB1, TRAF3IP3, CD48, SH2D1A, EVI2B, SELPLG, LILRB1, SLAMF6, CCR7, GIMAP5, CCL5, STK10, SIT1, ITGA4, VAMP5, CD8A, CD53, ARHGAP30, SASH3
Column: 12885_2023_11015_MOESM2_ESM.xlsx-Table_S8-Unnamed_3

Genes (6): GBP4, IRF2, GBP5, IRF1, IFNA1, JAK2
Column: 12885_2023_11015_MOESM2_ESM.xlsx-Table_S8-Unnamed_4

Genes (68): ALDOC, ADH6, DLAT, ALDOB, AKR1A1, TPI1, ACSS2, PFKM, LDHB, DLD, PCK2, PGAM4, LDHC, ALDH7A1, ADH1B, ALDH3B2, GPI, PGM2, FBP1, G6PC3, HK3, ALDH2, LDHA, GALM, G6PC2, ADH1A, PDHA1, PGM1, ADH7, FBP2, PGAM1, ADH4, ADPGK, PGK1, MINPP1, LDHAL6A, ALDH3A2, ALDH3A1, ALDH1A3, PKLR, GCK, ENO1, ACSS1, ALDH9A1, ADH5, PKM, ADH1C, ALDOA, GAPDH, ENO4, GAPDHS, LDHAL6B, PGAM2, ENO2, HKDC1, PGK2, ENO3, HK2, PDHB, PDHA2, PCK1, HK1, PFKP, ALDH3B1, ALDH1B1, G6PC1, PFKL, BPGM
Column: 12885_2023_11015_MOESM2_ESM.xlsx-Table_S8-Unnamed_6

Genes (47): HHLA2, LAIR1, TNFRSF9, BTLA, TNFRSF4, VSIR, CD27, TNFRSF25, CD276, PDCD1LG2, PDCD1, IDO2, LGALS9, TNFRSF8, TMIGD2, KIR3DL1, TNFSF18, CD160, TIGIT, IDO1, LAG3, NRP1, CTLA4, CD40, CD244, ICOSLG, CD200R1, CD80, TNFRSF18, HAVCR2, VTCN1, ICOS, CD48, CD86, CD70, CD200, TNFSF14, TNFSF4, BTNL2, CD28, CD274, TNFSF9, CD44, ADORA2A, CD40LG, TNFRSF14, TNFSF15
Column: 12885_2023_11015_MOESM2_ESM.xlsx-Table_S8-Unnamed_8

Genes (28): HLA-DQA1, ABCB4, QRSL1, HLA-DOB, MEF2C, CD72, SPIB, BLK, MS4A1, OSBPL10, COCH, CR2, FCRL2, IGL, SLC15A2, CCR9, DTNB, MICAL3, BACH2, TCL1A, PNOC, GLDC, SCN3A, GNG7, TNFRSF17, BLNK, CD19, BCL11A
Column: 12885_2023_11015_MOESM2_ESM.xlsx-Table_S8-Unnamed_10

Genes (17): PRKCQ, SH2D1A, BCL11B, CD3D, CD96, CD3G, TRAT1, NCALD, ITM2A, CD2, NCOR2, SKAP1, GIMAP5, CD6, CD3E, LCK, CD28
Column: 12885_2023_11015_MOESM2_ESM.xlsx-Table_S8-Unnamed_11

Genes (23): PHF10, PPP2R5C, BATF, RPA1, NAP1L4, SLC25A12, GOLGA8A, CD28, NCOR2, FAM111A, LRBA, UBE2L3, SEC24C, SRSF10, ICOS, BORA, DDX50, ASF1A, ITM2A, ATF2, NUP107, ANP32B, FRYL
Column: 12885_2023_11015_MOESM2_ESM.xlsx-Table_S8-Unnamed_12

Genes (34): HNRNPH1, IFT38, PHC3, STX16, NEFL, CEP68, ST3GAL1, PSPC1, USP9Y, INPP4B, FYB1, POLR2J2, CASP8, CYLD, CDC14A, REPS1, PCNX1, SNRPN, ATF7IP, SLC7A6, ATM, TXK, AQP3, KLF12, KMT2A, MAP3K1, RPP38, NFATC3, TIMM8A, DOCK9, PCM1, CREBZF, FOXP1, TRAF3IP3
Column: 12885_2023_11015_MOESM2_ESM.xlsx-Table_S8-Unnamed_13

Genes (13): EWSR1, NCOR2, TBCD, FLI1, MEFV, EZR, NFATC4, CCR2, LTK, AKT3, DDX17, GDPD5, TBC1D5
Column: 12885_2023_11015_MOESM2_ESM.xlsx-Table_S8-Unnamed_14

Genes (8): LTA, IL12RB2, CSF2, STAT4, CTLA4, IFNG, TBX21, CD38
Column: 12885_2023_11015_MOESM2_ESM.xlsx-Table_S8-Unnamed_15

Genes (6): SMAD2, CXCR6, PMCH, LAIR2, GATA3, IL26
Column: 12885_2023_11015_MOESM2_ESM.xlsx-Table_S8-Unnamed_16

Genes (32): MRTFB, CXCL13, ZNF764, MYO7A, MAGEH1, TOX, CHGB, H4C12, SIRPG, HEY1, STK39, ELAPOR1, CXCR5, PDCD1, PTPN13, PVALB, MAF, CHI3L2, SH3TC1, ICA1, SMAD1, B3GAT1, CDK5R1, LDLRAD4, POMT1, MYO6, TSHR, SLC7A10, THADA, ST8SIA1, KCNK5, PASK
Column: 12885_2023_11015_MOESM2_ESM.xlsx-Table_S8-Unnamed_17

Genes (16): SIGIRR, APBA2, KLRB1, KLRK1, KLRD1, GNLY, APOL3, CTSW, GZMH, GZMA, DUSP2, NKG7, KLRF1, RORA, ZBTB16, RUNX3
Column: 12885_2023_11015_MOESM2_ESM.xlsx-Table_S8-Unnamed_20

Genes (28): MCM3AP, ZNF747, TINAGL1, PSMD4, LDB3, SLC30A5, PDLIM4, MRC2, MAPRE3, PPP4R3A, ALDH1B1, FUT5, XCL1, NCR1, ZNF528, TCTN2, FGF18, XCL2, SPN, IGFBP5, TBXA2R, BCL2, ADARB1, PRX, ZNF205, ATL2, FZR1, CDC5L
Column: 12885_2023_11015_MOESM2_ESM.xlsx-Table_S8-Unnamed_21

Genes (14): KIR3DL2, KIR2DS1, SPON2, IL21R, KIR3DS1, GZMB, KIR2DL3, S1PR5, KIR2DS5, PMEPA1, KIR3DL3, KIR3DL1, KIR2DS2, GTF3C1
Column: 12885_2023_11015_MOESM2_ESM.xlsx-Table_S8-Unnamed_22

Genes (9): RRAD, PLA2G6, DUSP4, MADD, FOXJ1, MUC3B, XCL1, TRAPPC9, MPPED1
Column: 12885_2023_11015_MOESM2_ESM.xlsx-Table_S8-Unnamed_23

Genes (8): CD209, CCL13, CCL22, CCL17, DCX, NPR1, PPFIBP2, HSD11B1
Column: 12885_2023_11015_MOESM2_ESM.xlsx-Table_S8-Unnamed_24

Genes (30): SYT17, CD1B, SLC7A8, VASH1, CD1C, FABP4, GUCA1A, LMAN2L, CD1E, BLVRB, F13A1, DCSTAMP, CTNS, ABCG2, CH25H, SLC26A6, CD1A, CARD9, FZD2, NUDT9, MS4A6A, PREP, HS3ST2, TACSTD2, CSF1R, RAP1GAP, MMP12, CLEC10A, GSTT1, PPARG
Column: 12885_2023_11015_MOESM2_ESM.xlsx-Table_S8-Unnamed_25

Genes (5): CCL1, IDO1, EBI3, OAS3, LAMP3
Column: 12885_2023_11015_MOESM2_ESM.xlsx-Table_S8-Unnamed_26

Genes (30): CLC, KCNH2, H1-2, TIPARP, HES1, CAT, TRMO, SMPD3, CCR3, ABHD2, SYNJ1, GALC, TKTL1, ADGRE1, RRP12, RNASE2, RCOR3, THBS1, TGIF1, CYSLTR2, KBTBD11, MYO15B, SIAH1, EPN2, THBS4, IL5RA, PTGDR2, ACACB, CD101, HRH4
Column: 12885_2023_11015_MOESM2_ESM.xlsx-Table_S8-Unnamed_28

Genes (33): ATG7, COLEC12, BCAT1, FDX1, EMP1, MSR1, SGMS1, FN1, CXCL5, MS4A4A, APOE, DNASE2B, GM2A, COL8A2, CCL7, MARCO, CHIT1, PCOLCE2, SULT1C2, ANOS1, CYBB, SCG5, CLEC5A, CHI3L1, CTSK, SCARB2, GPC4, PTGDS, CD163, CD68, CD84, ME1, RAI14
Column: 12885_2023_11015_MOESM2_ESM.xlsx-Table_S8-Unnamed_29

Genes (28): NR0B1, ABCC4, TPSAB1, CMA1, GATA2, CEACAM8, TPSB2, SLC24A3, VWA5A, MLPH, MPO, CPA3, CTSG, PRG2, MAOB, CALB2, ADCYAP1, SCG2, ELANE, KIT, PPM1H, MS4A2, SLC18A2, PTGS1, TAL1, HDC, SIGLEC6, HPGD
Column: 12885_2023_11015_MOESM2_ESM.xlsx-Table_S8-Unnamed_30

Genes (27): FCGR3B, CSF3R, SLC22A4, SIGLEC5, BST1, CD93, KCNJ15, LILRB2, MME, DYSF, G0S2, CYP4F3, HPSE, TECPR2, FPR2, FCAR, CEACAM3, S100A12, FPR1, CXCR2, TNFRSF10C, MGAM, CREB5, PDE4B, SLC25A37, ALPL, CRISPLD2
Column: 12885_2023_11015_MOESM2_ESM.xlsx-Table_S8-Unnamed_31

Paper: PMC10251564
